Paper: PMC11922831 (part 8 of 9)
Source: Rummagene, which extracts columns of genes from supplementary tables. Genes are given as human symbols even where the study used another organism, and not in the table's order.

Column: Table10.xlsx-Monocytes-gene
Genes (695): FOSB, NOCT, CLDND1, CTSB, SIPA1L2, MPP1, HSPA9, HBEGF, SUCO, CCDC88A, ETS2, HPSE, MAPK6, ATP6V1B2, PTGS2, HIF1A, PPM1L, CD74, MTMR1, SLC30A1, CCSER1, EIF4EBP3, ESCO1, TFPT, CLCN7, ABHD17B, TREX2, MITF, ELL2, SORL1, RRP1B, ARID4B, C5AR1, VEGFA, UBP1, MAML3, TXNDC9, CMIP, SEMA7A, APP, CORO1A, RPS10, CUX1, PLIN2, CYRIB, EIF4A1, PFKFB3, DIAPH2, RPS6KA1, EIF3M, HMOX1, ARHGAP17, TRAF3, BACH1, CSK, CCR1, CTDP1, ARHGAP22, SEC24A, SRSF5, SERPINA1, PRELID1, PTAFR, PYCARD, SLC2A9, ARFGAP3, FYB1, RELB, CAPZA2, ARHGAP45, PTGES, SNX3, MARCKSL1, ARID5B, FBXO42, CYRIA, TNIP1, BRAF, WASHC5, TIMP1, ATP1A1, PPP1R15A, MECP2, EHD1, NLRP3, ARPC1B, SGK1, MARK3, ADGRE5, DPYD, PTPRC, VAV1, RPS24, WDR33, MBP, FNDC3B, KIZ, RBPJ, GLIPR1, SYNJ1, BCL2L11, RPL3, CLEC4E, CD300H, DNAJC7, ANKS1A, PHF20, ANO6, DYRK3, LAPTM5, SRGN, RAB31, NSMCE2, ALAS1, COP1, SEMA4D, ITGAM, EFCAB8, COTL1, NEDD9, CD48, AAK1, CLASP2, CDA, WDR7, OGFRL1, TMC4, NPEPPS, SMAD3, BTBD9, G3BP1, EAF1, ATP6V1A, CRKL, TBXAS1, MACROH2A1, EMP3, ATP6AP2, LAMP1, RAB1A, PGS1, SNX24, VEGFC, NFKB1, SQOR, CFP, CACNB4, KIAA0930, VAV3, VIM, ZFAND3, JAK2, ERGIC1, FBXO11, CDKN1A, TLE3, SH2B2, STX7, FBXW7, SIPA1L1, PLAUR, OLR1, AGO2, AFF4, PITPNB, NID2, SLC25A6, EEF1B2, DNAJC25, GLRX, PGLS, BTAF1, SHTN1, SIK2, TMEM167A, PRDM1, TANC2, MTSS1, RNGTT, ATP2B1, MARCHF1, BIRC2, SMPDL3B, ALDH1A2, SIK3, SAMHD1, CASS4, AHR, ABR, CDC42, ADAM9, UCK2, BCL2L1, MALT1, PDE4B, SERPINB10, FNIP2, GABARAPL1, PHF20L1, LCORL, GNB1, ZC3H12C, SLC25A5, OSM, NIN, SAMSN1, BTG1, RCC1L, ARL8B, ST7, ATP8A1, CHN2, NFIL3, CD37, APBB1IP, PRKX, HSPA8, ODC1, MAPK1IP1L, RPL11, SMCHD1, CDC42SE2, PRSS57, TNFAIP3, SAT1, ISG20, STX11, ESYT2, DOCK2, IER3, GPAT3, SCAPER, CEP120, EEPD1, BANK1, PLXNC1, HPCAL1, MEF2C, VSIR, SNX10, CYLD, NR4A1, TRAF3IP3, FERMT3, ASCC3, IL1RAP, ARG2, IGSF6, DRAM1, TRPS1, RNF130, CKAP2L, AIF1, CASP4, ENO1, CD86, LRRK2, NCF2, FGD4, DIPK1A, DYRK1A, NEBL, MAFB, NDEL1, SWAP70, ATG7, SIAH2, NFKBID, TANK, SH3PXD2B, PADI3, IL18BP, CFLAR, PLCL2, CHCHD3, CD47, VPS26A, VPS39, CSNK1G3, OTULINL, BTF3, CD55, UBASH3B, BAZ1A, S100P, LY96, SINHCAF, POU2F2, METRNL, IL1RN, LYST, PNP, IL1B, PRDX6, PSAP, VPS26C, TRA2A, UGCG, RPS27, KPNA4, ZMIZ1, SLA, PMAIP1, B4GALT5, ANXA2, CALCOCO2, FTL, MAFF, SRP54, EEF1A1, IL18R1, MAMLD1, HIVEP1, GNAQ, PUM2, MSN, NOTCH2, MED13L, RAP1GAP2, BET1, TXNRD1, PLBD1, KCTD12, RNF144A, ARHGAP30, CSNK1A1, ACOD1, KDM4C, PLCB1, TPT1, GBP1, SEPTIN9, SLC6A6, NFATC1, FAU, FOSL2, MBOAT1, SH3BP5, DUSP16, JAK1, SOD2, TRIB1, CXCR4, STK40, TBL1XR1, HAVCR1, CYBA, RIOK3, MX2, SKIL, RPL18, ACOXL, IVNS1ABP, NFKBIB, LACTB, SERPINB1, SAP30, AP1S2, KLF3, STK10, COX17, ABRACL, PLGRKT, ARL5B, GRB2, RPS6KA2, AMZ2, CCL3, ZFP36, PIAS1, NUMA1, ABRAXAS1, NFKBIE, RGS19, ARHGAP24, CYP1B1, FCGR1A, TCF7L2, VPS41, CSF2RB, HHEX, IKBKB, HSPA5, RUNX1, CRTC3, APLP2, GCNT2, NFE2L2, OAZ1, CYCS, PCNX1, MTPN, MED15, SYK, SLC30A4, SRA1, PDXK, CCNL1, PARP4, ATF6, CPEB2, CD80, SGMS1, RIN2, PARVB, LYZ, TMEM230, ARF6, ARHGAP26, PHF10, IRF1, USP3, GAB2, GCH1, FGR, ASXL1, PLA1A, PLK3, ATF3, ATP8B4, KDM6B, GMFG, IKZF1, TFEC, SMAP2, ELF1, QKI, CREM, SLAMF9, GLCE, CYTH1, NDRG1, TNS1, CPOX, FAM241A, MOCOS, SEC22B, TOP1, ADGRE1, FAR1, GTF2F2, PNPLA8, ARHGAP15, IL18RAP, RACK1, EREG, CPQ, TBC1D1, SOAT1, PTK2B, AQP9, ZFR2, PM20D2, IQSEC1, HMGB2, ERI1, REL, EIF3F, LSP1, CEP85L, NOD2, PLCG2, NAMPT, IRAK2, GADD45A, ATP13A3, IKBKE, SNAI1, IL1R1, STAU1, PRKCE, PPM1H, NRG1, SQSTM1, EFR3A, ELF2, RAF1, TREM1, YTHDF3, TMEM131L, RBM47, CYBB, PACSIN2, TLN1, DCSTAMP, VRK2, MTHFD2, PTP4A1, PICALM, SLC11A1, NINJ1, RPL26, PELI1, LYN, RGS2, GPBP1, TXNDC12, UBN1, STK4, RUBCNL, CTSS, TBC1D15, RAP1A, RIDA, PGD, ZFAND5, NEK6, PPP4R3A, GGH, UBR5, MAP2K3, PTGR1, TBC1D22A, TRDMT1, TMC6, GPR137B, RBKS, SNX20, PLEKHO2, PABPC1, CAPG, ZNRF1, ADD1, RPS26, CREB5, MYO9B, PLAU, FNIP1, AZIN1, ETF1, CXCL16, ZEB2, AGTPBP1, EIF1, PIK3AP1, EPB41, MAP3K2, ITGB7, MS4A2, ACSL1, ELOVL5, RPL32, PTPRE, SECISBP2, SELL, TIPARP, PAG1, REV3L, HIVEP3, FMNL2, TMEM51, ARIH1, TCIRG1, SLC7A11, UBR4, RAB9A, BLOC1S6, CHST11, PIK3R5, PLEK, PTPN1, DDX60, SMS, KMT2E, ACSS2, POC1A, LY9, IRAK1, LAMP2, CD274, TIAM1, CLEC5A, MNDA, IL1A, AKIRIN2, PLA2G7, RALGAPA2, PRKCB, CHP1, FCER1G, PDZD8, IL17RA, DAPK1, DOCK11, IL1R2, MXD1, PANK3, ST8SIA4, ZNF516, PREX1, SULF2, ELL, NLRP1, RAB2A, GNA13, NCKAP1L, FAS, PSTPIP2, RAB18, NFKBIZ, STAM2, SERPINB2, PTGER2, SWT1, EMD, LRMDA, SLC16A7, CREBBP, FXYD5, VCAN, WTAP, GALK1, GOLGA7, BCL2A1, ST3GAL5, PLXNA4, MAP3K8, TLR4, EIF3H, ADCY9, CRLF2, AOAH, ATF4, CDC6, NCOA1, DDX3X, NCBP1, MILR1, GSAP, ABCA1, MGAT5, DCTN4, JARID2, RHOQ, ZBTB1, PPM1D, PRR5L, GLS, APBA1, PSEN1, LMNB1, CD83, XYLT1, CAMK1D, RILPL2, NFKBIA, GADD45B, TKT, SPRYD7, LY86, RIN3, LPGAT1, CXCL8, DENND4A, RPL22L1, CD44, TBC1D8, BIRC3, EIF3K, CCL4, GAS7, TGFBI, SDC4, GNG2, NR4A3, PDCD1LG2, TBC1D9, FMNL1, RYBP, NFAT5, TGFBR1, NFKB2, WIPF1, TMCC1, CSTB, CCL7, PDE8A, GRK3, IL18, RAB20, PIK3CB, TNFSF13, HIPK2, RETN, LCP1, RIPK2, SPI1, ADAM17, IL37, RAB8B, GAPDH, EXT1, IQGAP1, EMB, DENND5A

Column: Table10.xlsx-Myofibroblasts-gene
Genes (238): RARRES2, LHFPL6, ID4, PDLIM5, FBXO32, ACTA2, C3, SVEP1, PPP1R12B, PDLIM3, DST, ADCY2, LTBP4, ANGPT1, AKAP12, BICC1, RNASE4, SYNPO2, PLN, RCAN2, SNED1, MYH11, PPP1R12A, MFAP2, MYO1B, TIMP3, LAMA4, ABCC9, C1QTNF7, PBX1, ATRNL1, DCN, LAMA2, FOXF2, PLEKHH2, MAP3K20, TF, ARHGAP45, MYLK, REV3L, MYOM1, TPM1, COXFA4L2, THBS1, C6, ITPR1, ADRA1A, CACNB2, MGP, SGIP1, PGM5, MYOCD, ARHGAP28, ASPN, ITGA8, SOX6, SERPING1, RBMS3, PRUNE2, SOX5, ANTXR1, NOX4, TCF21, CADM2, JMJD6, SMTN, SDK1, ENAH, VEGFD, CHN1, SLC4A4, EBF1, CCK, PLTP, SGCG, SERPINF1, SEMA5A, PDE5A, MAP1B, TNC, FXYD1, TAGLN, FGF7, SVIL, CAP2, MAMDC2, MYL9, PABPC4, ECM2, PTGDS, OGN, RRAD, IL33, CACNA1D, RORA, FGL1, DSTN, HSD11B1, AGMO, PRDM6, CHRNE, TPM2, KLF12, SLMAP, PRKG1, SPATS2L, FBN1, GPM6B, VSTM4, NR2F2, PRG4, PELI2, PALLD, PRODH2, ABCA5, PMEPA1, MACROD2, SLC8A1, DMD, IGFBP6, COL13A1, RASL11A, RBPMS, CCBE1, PCDH18, ROBO1, C1R, PCOLCE, NPNT, KIF26B, GSN, TEAD1, MACF1, MFAP4, GNA14, GUCY1B1, EFEMP2, RERG, PARVA, FAT3, FAM13C, COL6A3, PDE3A, COX4I2, CDO1, VCL, SLIT3, DUSP26, POSTN, CALD1, ISM1, COL6A1, DDR2, COL3A1, BNC2, LPP, GUCY1A2, NLGN1, DGUOK, DNAJB4, LIMCH1, ALKBH3, PLPP3, CCDC102B, RBFOX2, ADAMTSL3, CRY2, DES, RGS6, RIMS1, SPARCL1, C7, SETBP1, IFT27, MYH10, C1S, SLIT2, ARHGAP10, PLXNA4, STK38L, COL1A2, FHL1, MCU, FILIP1L, TBX5, UNC5C, PPP2R3A, PPP1R14A, APOE, MTFMT, TRPC6, CRYAB, SDC2, NR4A1, RARB, DPT, GRID2, SORBS1, MFAP5, ADGRL3, LMO4, CELF2, LAMB1, CCN1, MUL1, PARD3B, WFDC1, NKAIN3, EFEMP1, CACNA2D1, SFRP1, ERBB4, ROBO2, CRIM1, NEXN, ZFPM2, COL23A1, CACNA1C, ADIRF, PRDX2, TPM4, GADD45B, SPECC1L, NCKAP5, COL8A1, ITIH5, MPRIP, COL1A1, NR2F1, PLCXD3, MTUS2, ACTB, SELENOM, ARHGAP42, PDE1C, LMCD1, VGLL3, ASPH

Column: Table10.xlsx-Neutrophils-gene
Genes (315): TLR2, SWT1, HHEX, ODC1, PANK3, PTPN6, IL13RA1, BET1, SKAP2, LYST, CDC42, PELI1, FTL, SGK1, MCTP1, TBL1XR1, TPM3, TNK2, COTL1, PCNA, G0S2, MCTP2, GGH, EIF1, KLF6, ALDH1A2, CD4, MYO9B, AQP9, RILPL2, CDA, ADGRE3, GLIPR1, ARHGAP15, CEP120, LY9, MARCKS, SH3BGRL3, ARHGAP24, DENND5A, NINJ1, AKIRIN2, UBN1, DDX3X, TMEM230, ANKRD22, PDE4B, WDFY4, PGLS, PICALM, GABARAP, IL18RAP, GRB2, UBE2B, NEDD9, ARID5B, PFN1, SLC7A11, CDK17, GAB2, LRRK2, NFKBIA, PM20D2, PTPRE, PLAUR, CAB39, GMFG, ARPC1B, GALK1, RAF1, APBB1IP, BABAM2, PPP1R3B, CLEC4E, ATP6V0B, KDM4C, LCP1, XRCC4, ARPC3, IGSF6, PDZD8, MCL1, SELENOK, OSM, RCC1L, PRDX6, CLTA, GPCPD1, COX17, XPO6, IQGAP1, DUSP1, PREX1, SNAI1, NIBAN1, VPS26A, TRIB1, FNDC3B, KMT5A, HVCN1, MPP1, NDEL1, MICU1, GRAMD1A, BLOC1S6, PIAS1, CLEC4D, STK10, GAPDH, CFLAR, PLAU, TIMP2, POR, ARF4, NOCT, CSF1, CD48, CXCL8, NR4A3, DHRS7, PLA2G7, SERPINA1, LYN, GYG1, BTG1, MXD1, CYP4F22, TBC1D23, LAMTOR4, DOCK8, ADGRE1, NLRP3, CYB5R4, NAMPT, TMEM165, AKAP13, SIK3, BAZ1A, ACTR3, TREM1, VASP, ETS2, SAMSN1, LMNB1, YPEL3, CYTH1, SPI1, RB1, S100P, BTBD9, RALBP1, ACTB, FAS, NFKBID, PRR5L, RIPOR2, ITGAM, PLBD1, OLR1, PTK2B, ZNF276, S100A8, BCL2A1, PHACTR1, STX11, CYLD, IL17RA, ARFIP1, PLIN2, TRDMT1, PRMT2, ABTB1, VMP1, RBPJ, EMB, IVNS1ABP, PDCD6IP, PTGR1, NUMA1, OAZ1, VSIR, OSTF1, RRP1B, SNX10, ELF1, SOD2, MARK3, ISG20, SEC24A, KDM6B, PPM1H, FOSL2, GPR137B, C5AR1, PAG1, RNFT1, PTPN1, GPAT3, ARHGAP26, GRN, PLEK, ARF6, TXNDC12, FGD4, LRPAP1, GRINA, SNX20, KLF3, CDKN1A, CPD, EPB41, PRKCB, NEK6, RAB18, JMJD1C, SEMA4D, CAPG, DCTN4, HSPA5, SRGN, MAP4K4, ARL14EP, TMEM140, TANK, CXCR4, FTH1, FOS, RGS2, ATP6V0E1, FCGR1A, SELL, DDX5, STK38L, VCAN, ADGRE5, LIMK2, FYB1, MSRB1, RIOK3, SARAF, IL1RAP, IL22RA2, TUT7, PLD1, SYK, CSF2RA, AZIN1, MALT1, PLK3, SAT1, EML4, SLC11A1, ELL, ACSL4, RGS19, HIVEP3, RFC2, S100A12, CLEC7A, TPD52, CREM, TMBIM6, METTL9, CTSB, ATP2B1, ANGPT2, PTPRC, NOTCH2, CYSTM1, DDIT3, ZFAND5, MCPH1, PPL, ACOT9, MAPK1IP1L, ARL5B, ELF2, SORL1, FNIP1, PABPC1, ARPC2, ITM2B, TKT, RAB31, PIK3CG, RNF130, GADD45A, ARRDC3, FCER1G, DPYD, CYTIP, MUC4, KIF15, PTP4A1, FBXW7, RTF2, IL18BP, ETF1, CYRIB, NUP98, PADI3, ANTXR2, CD47, RUBCNL, PLA1A, PLXNC1, CORO1A, RBKS, H2BC18, IL1R2, FXYD5, HMGB2, RAB8B, NFKBIZ, NOD2

Column: Table10.xlsx-NK-gene
Genes (246): SKAP1, KIT, CLNK, BIRC3, CAPN10, CAMK4, ELOVL5, YARS1, ST8SIA4, GLDC, PDE3B, NFKBIA, F2RL3, STAT4, DNAJA4, CDR2, LTB, RPS6KA2, PRKCQ, CD226, LY9, IL2RA, CASP3, ACSL1, KLRB1, CRY1, IPO11, NAPEPLD, ODC1, GRAMD1B, SLC7A5, GIT2, DOCK10, SECISBP2, S100PBP, NFATC2, SH3YL1, CYFIP2, CASP12, ARL5B, OASL, BTG1, SIK3, DIAPH1, EDEM3, IL12RB2, SLC37A3, CAPG, CORO1A, MMD, CCND2, ITGB7, RNF138, EZR, HOPX, ABRACL, RPL22L1, PLCG2, PTGDR, MAP3K8, ABHD15, ADIRF, ZFR2, GRAMD2B, INPP5D, KCNQ5, CHD2, KLRK1, CAPN2, ZNF800, USP13, RBPJ, JUND, STK17B, TRERF1, SORL1, CD52, IL18R1, VCPKMT, DYRK3, TNFRSF18, IL18RAP, IRAK2, EMB, TNFAIP3, RGS1, SLC35D1, EML4, AHR, CYTH1, CD69, CSF2, DAAM1, RAB11FIP1, MFSD6, NR4A3, STK26, NHSL1, FCER1G, MAN1A1, IL2RB, IKZF1, LCP1, APLP1, UHRF2, CD44, FOSB, MYCBP2, CREM, GNG2, PELI1, ATF4, FGL2, SREBF2, LCP2, CD2, PIP4K2A, CARD11, BACH2, RALA, GADD45B, ITGA4, NID2, GIMAP8, TESPA1, SUCO, AHI1, GLS, CTSW, GIMAP4, TRIM34, TXK, ETS1, PDE7A, NFKB1, GBP1, CXCR4, SATB1, PIK3R1, RAB27A, PPM1H, BHLHE40, IQGAP2, TOX, MOV10L1, NME1, LYST, RASSF1, IKZF2, HMGCS1, CORO1B, IL1RAPL1, DOCK2, AMZ2, MYC, IGFLR1, SYTL3, CLEC2D, KLF12, CD96, CYTIP, BIN2, REL, HMGCR, GNA13, TESC, ZCCHC2, SIK2, FNBP1, ESYT3, HOMER1, CLEC2B, ARHGAP15, SP100, ABCC4, SQLE, NR4A2, TRA2A, TOMM20, FASLG, SEPTIN6, PLEKHA2, DAP, SNCG, TSC22D2, STX11, LYSMD2, IRAG2, CRYBG1, PRKCH, PTPRC, CDKN1A, FYB1, SLA, ERN1, KDM6B, SC5D, PLCL2, RELL1, NCR3, SNX18, RUNX3, ZEB1, CYP51A1, BCAT1, FBXO21, GPR171, SMAP2, CA5B, PTPRN2, TAGAP, RECQL, RIN3, GRK6, HNRNPF, FERMT3, ZAP70, PTPN22, FOXJ3, SCML4, DENND4A, FDFT1, MED12L, CBLB, TTC39C, ELL2, BICDL1, F12, CRTAM, RIPOR2, DOCK8, PSD2, PIK3R5, EDEM1, ABTB3, TIPARP, RPS26, ITK, S100A5, RUSC1, SEC24A, CD7, STK38L, NIBAN1, PAPOLG, MAP2K3

Column: Table10.xlsx-NK_T-gene
Genes (440): EIF2AK3, PRKCQ, OPTN, TXK, ABHD5, CD3E, TNIK, IRAG2, RPL19, ARAP2, GZMB, ZDHHC20, KLF6, ACSL1, THY1, RPS11, CYRIA, PLCL2, ARL5B, ZNF800, LCP2, CTSW, CENPE, TRIM34, KLRK1, PARP8, UAP1, PTBP3, PPP2R2A, NR4A1, CFLAR, B2M, CORO1A, KLF12, MYCBP2, CD69, ETNK1, PABPC1, TNF, RPS6, ZNF217, NOC3L, CAMK4, CXCR4, CHD1, FAU, PRKCB, PLCB1, CD7, TLK1, MAPK1IP1L, STK4, EEF1A1, N4BP2, FAM13B, NID2, NEDD9, RPL13, RPS12, OTULIN, KDM4C, IL2RB, RALBP1, IPO11, DNAJB6, RASA3, HYCC1, INPP5F, PFKFB3, UBA6, PDE3B, KLF3, RPS26, RPS24, HCLS1, RPS21, SH2D1A, UBA52, VAV3, SEPTIN6, ACTR3, PI3, SMCHD1, PTPN12, GTPBP1, SDF2L1, ABI1, MTPN, DNAJA1, RSRC2, CD79A, RPL32, ELOVL5, KLRD1, HOPX, FNBP1, PITPNC1, CHST11, CDC42SE2, SSH2, HERC1, INPP4B, CCT2, RABGAP1L, TANK, ARRDC3, IKZF2, RUNDC3B, TNRC6B, CD96, CAMK1D, SCML4, KLRB1, BIRC2, BCL2A1, UBE2H, CHIC2, ABRACL, BRWD3, NCOA3, TESC, ABI3, RPSA, FGFR1OP2, LSP1, IKZF1, NFATC3, SECISBP2, CD38, HLTF, BIN2, MDM4, STIP1, SORL1, PPP1R12A, SIK2, ACTR2, DOCK10, MAN1A1, UBB, TGFB1, TRIM33, HSP90AB1, ATP10D, RRAGD, LYST, RPS25, SKAP1, SREBF2, VAMP1, PDE4B, ITGAL, PTPN22, ITK, STK39, BTG1, ITGAM, STK17B, PRDM1, CYFIP2, RLF, FOS, TRPM3, SLA, ATP8A1, NR4A3, LCP1, CLEC2B, MBNL1, PLAC8, NSMCE2, PPM1B, MNDA, TPT1, HSPA4, COQ10B, TRPS1, PIK3R1, CDKN1A, ODC1, MED12L, IKZF3, RPL9, TRA2B, PRKACB, PFN1, NT5C, RAP1GAP2, PDE7A, SEMA4D, GRAMD2B, KMT2E, FYN, HSPH1, KLHL15, ARID4B, SP4, ARIH1, CHORDC1, MARCHF6, TSC22D2, SLC71A2, IL27RA, HSPA8, HUWE1, LRRC8C, ESYT2, SUCO, RIPOR2, EZR, HSP90AA1, APLP1, SIK3, PSIP1, SNRK, IQGAP2, CORO1B, RBM39, FAM53B, TAGAP, RPL14, SELL, FASLG, LTB, CDADC1, SATB1, UBAC2, PPM1D, GTF2B, ARMC8, SP110, UBE2S, ACOXL, CARD19, GALK1, GZMA, HERC3, ZBTB11, TRAT1, KAT6B, CACYBP, SMARCA5, PIP4K2A, CASP3, MKLN1, CD3G, G2E3, UBE2J1, STAT4, RPL12, CARD11, RPS27, CYTIP, PIK3R5, RPL18, SLC4A7, CAPN7, EEF1B2, RUNX3, CYRIB, SNTB1, STK38, THAP5, FBXO33, RPS23, CMC1, RPL35A, ABHD15, TRAPPC10, RPS14, ELL2, ATOSA, ESYT3, ARL4C, PIK3AP1, ELF1, NR4A2, GPBP1, SYTL3, SMYD4, IL18R1, RBM25, RPS13, PPP1R15A, GIMAP8, FOSL2, SH2D3C, RNF138, BCL2L11, RPL21, PRKX, NOP58, PRKCH, CD3D, NCR3, ARHGAP15, FAM184A, DOCK5, EXOC6, CA5B, RPS5, ADGRG1, ATP6V0A2, CRLF3, EML4, FOSB, VCPKMT, GNG2, REL, HMGB2, STK17A, CMA1, FNBP4, TTBK2, GABARAPL1, SERBP1, GLS, TPM3, APBB1IP, ARHGDIB, TFPT, RPL11, PTPN1, TMEM131L, ANKRD50, USPL1, RASSF1, FAM107B, HSPA4L, DDX3X, ZNF644, CCL4, LY9, SLC9A9, CASP8, CRYBG1, YARS1, MED15, ITGA4, SESN1, FLT3LG, ITGB7, RPS7, DOCK2, CDC14A, DNAJB1, RGS2, INPP5D, ABTB3, SMC4, AHI1, SPIDR, GZMK, GIMAP4, CLEC2D, ATG10, CLNK, CAMK2D, RPL24, RAB27A, RPL8, GPR183, RALGAPA1, LIN52, TMEM156, RAB11FIP1, RPL27A, MAPRE2, LAPTM5, CD2, HERPUD1, ADD3, SLC25A6, TRA2A, EEIG2, DHX36, JUND, S100PBP, PRPF38A, RAP1B, NOP53, DCUN1D4, CRY1, CCL3, CSGALNACT2, CHN2, IL12RB2, TRAF3IP3, RPS15A, ZAP70, ANTXR2, KCNQ5, ADGRE5, ILRUN, ICOS, HNRNPA2B1, CHD2, ST8SIA4, RPL28, UBASH3B, THEMIS, CD226, WAS, ETS1, FYB1, ARHGEF3, STK26, RRAS2, RNGTT, CCL5, SPTY2D1, TBC1D5, SP100, IL18RAP, JPT1, PTPRC, FMNL1, RUNX2, PSMB9, UHRF2, RBL2, NFAT5, PTPN6, RPL22L1, PCBD1, H2AC18, CD37, MCTP2, RPL13A, DIAPH1, ATF7IP, CAPZB, SRGAP3, CBLB, SLAMF7, KAT6A, AOAH, PPP2R5C, RPS10, DNAJB4

Column: Table10.xlsx-pDC-gene
Genes (342): NANS, PFKP, IL3RA, TIPARP, C2CD2, CXCR4, MAPRE2, CCDC88B, TRIB1, SYNGR2, CD48, TBC1D1, PLA2G7, NSMCE2, MRTFA, CD86, CEP120, PTPN6, NCAM2, TMC4, TXLNB, COTL1, CYCS, FCER1G, TCF4, TOM1, KDM1B, CDH23, LPCAT1, SIPA1L3, DYNLL2, PLAC8, ACSL4, BHLHE40, REV3L, MEF2A, SMAP2, PRKCB, CD37, ZMIZ1, HMGCS1, EPS8, PAK1, ATF4, RIPOR2, GTPBP4, SHTN1, FIG4, GPR183, EFCAB8, SMCHD1, UBASH3B, RREB1, OAZ1, DCTN4, RPS6KA3, STK17B, ARL4C, CBFA2T3, LY9, TFRC, ELOVL5, PLCG2, CYP51A1, NR4A3, LAMTOR4, ALOX5AP, ZBTB35, INSIG1, LRRFIP1, GNA13, MEF2C, ARID4B, IL18R1, USP12, NPM1, IL18RAP, ZBTB21, PHF20, GTF2F2, IRF8, FMNL1, VAV3, RAP1GAP2, SPI1, HLA-DQB2, RGS1, RNPEP, PADI2, MYCBP2, CTSZ, HSP90AB1, XYLT1, CD74, MFSD6, EIF6, PTPRS, TANK, DYNC1I1, DENND1B, PLEK, PPP2R5C, CYSTM1, PSME2, SELPLG, CD226, ECM1, BTG1, SATB1, LPGAT1, CCDC146, FDFT1, JPT1, CRYBG1, SINHCAF, SEPTIN9, DOCK8, LYN, FHOD3, RUSC1, MICAL2, PPM1J, AFF3, NEDD9, KYAT3, ARFGEF3, SLC9A7, FGF12, GALK1, SNX10, ARHGAP30, CYRIB, SERPINB8, FGR, ARF6, MARCHF1, IGSF9, FOSB, ARHGAP15, FAS, TANC2, S100A5, ITGA4, GRK6, RASSF5, ATP13A3, MCF2L, RPS24, NCKAP1L, CYTIP, CSF2RA, SREBF2, GALNT1, MAML3, EEF1A1, ANKRD37, ARPC2, ING3, APBB1IP, TFPT, PVR, CSF2RB, CD300H, TRABD, RNF150, CRIP1, LSP1, PPIE, SLC37A3, GPX1, HIVEP3, SKIL, LAPTM5, ARHGDIB, ANXA2, GTPBP1, NFKBID, IFI30, KDM5B, PSMB9, RUNX1, STX7, FDPS, PLEKHO1, NEBL, CFL1, SYNJ1, YWHAG, GRN, NR4A2, LDLRAD4, PFKFB3, ARPC1B, PPAT, AFF2, NAV1, LCP1, PDE4B, WDFY4, PTPRE, RGS10, MSRB1, INPP5F, P4HA1, JARID2, RPP30, SHANK2, PTPRN2, SSB, TPM3, DAPK1, SCIMP, AIF1, PIK3R5, LPIN1, CHN2, FCGRT, PTPRC, RRAGD, NCAPG2, ABRACL, ACTB, CIITA, MYBPC2, NDEL1, SLC7A1, ODC1, GPR137B, YARS1, TRAF5, SLC25A33, CAPG, SLC25A5, GOLM1, RUBCNL, IKZF1, IRF4, SH3BGRL3, BCL11A, NPLOC4, UBE2O, TELO2, SULF2, SLCO3A1, CDKN1A, CD2AP, NFATC2, RUNX3, PFN1, PWP1, SPHK1, TMSB10, PICALM, DNASE1L1, CRLF2, FCER1A, SNAI1, NME2, ITGB7, BCL2A1, PLAUR, U2AF1L4, CCDC50, PRKAG2, ROR2, IQGAP2, GPR157, RFTN1, SNX18, PDE8A, HMGCR, SLC7A5, ATP6V0A2, RELB, EED, UCP2, RAB11FIP1, REL, RGS19, HAVCR1, SLA, FLT3, RIN3, F11, GPR65, STARD5, TAP1, FBP1, TGFBR1, ESYT2, ITGA5, PI4K2A, KLF12, SPECC1, GRK5, DAPP1, MTUS2, GFUS, IRAG2, CORO1A, LRRC25, PKIB, ELL2, CYLD, GPHA2, SLC38A1, ZBTB10, SRP19, ZFP36, VASP, TG, ACSS2, CKM, DOCK5, CREM, EIF3D, GLRX, KLHL15, RPS26, PRKX, NAP1L1, AP2A2, SQLE, BACH1, OCIAD2, RASGEF1B, RXFP1, PDPK1, KCNN4, ACAT2, LRRK1, SEPTIN6, CD83, OSBPL10, ZFAND5, SUPT16H, PARP1, FXYD5, TM6SF1, TRERF1, FERMT3, DENND4A

Column: Table10.xlsx-Peribronchial_myofibroblasts-gene
Genes (358): COL4A1, PIR, ABCC9, RBMS3, THBS1, LPP, IFT81, GAREM1, TOX, SORBS1, TMEM65, SACS, NTN1, PALLD, TNRC6C, CALD1, DGKB, RALGPS2, PDLIM3, SMTN, SSPN, DMD, FERMT2, ARHGAP42, TSPAN2, GPC6, EREG, NFIB, DOCK7, ACTA2, SYNM, TTC39B, CCBE1, ISM1, TBC1D19, SLC35D1, PRKG1, EFEMP2, DAAM1, SLC8A1, HECTD4, TGFBR3, CCN3, FNBP1, ESR1, MSRB3, PDGFD, GHR, DST, CACNA1C, SYNDIG1, SAMD4A, PTGDS, ADGRB3, TTC28, MFAP2, FAM227B, EDNRA, BICC1, RIT2, RORA, SLCO3A1, ATP2A2, PSD2, COL3A1, MEIS1, RBFOX2, MYOM1, COL12A1, MTUS1, TMEM47, CDH4, PCMTD1, NEGR1, CSGALNACT1, TADA2A, PDLIM5, RAPGEF4, LDLRAD4, TWSG1, PELI2, CELF2, CC2D2A, ITGA9, SGCG, ACADL, SGCD, PDE4DIP, NAV2, ACTN1, PRG4, DENND2A, CHRNE, WWP1, CRPPA, TNC, LAMB1, ATP10A, NBEAL1, STXBP6, CNN1, KAT6B, ENAH, PTGS1, ANXA5, ITPR1, RBPMS, ROBO1, TES, PDE4D, NFIA, SDC2, PBX1, TNFRSF12A, DDX24, CPED1, SPARCL1, TGFB2, DPP6, SBSPON, PCM1, ARHGAP6, ACACA, RPS6KA5, TPM1, PLOD2, ADAMTS2, VCAN, PPP1R14A, SEMA3C, HS3ST3A1, CLIP1, GATA5, KCNT2, GULP1, FILIP1L, IRAG1, CAP2, PPP1R12A, NCALD, MYO16, BACH2, FGF7, PARVA, MYL9, YAP1, PCDH7, PGM5, JMJD6, PPP1R12B, MAP4K3, PRUNE2, MTHFD2L, ANTXR1, LTBP1, FGF18, ITGB5, DBN1, USP25, STK38L, RERG, EPHA7, LAMA2, PBX3, SEC24D, CACNB2, COL1A2, UST, CDH13, SGCE, CCN1, SELENOM, DOCK9, TPPP3, RGS6, ADCY5, PAPPA, BAG2, SSBP2, DENND2B, PARD3B, LHFPL6, PALMD, PHLDB1, FHL1, ROR1, MYOCD, TAGLN, LRRFIP2, AUTS2, PDE1C, ZNF532, PLXNA4, MLLT3, DNAJC1, PSD3, ZNF704, TFDP2, CTDSPL, MAML2, COL6A3, HTT, CTNNA3, CHN2, DTNA, CRYAB, FAM13C, ILK, VGLL3, LRIG1, ATOSA, PAM, POSTN, PDGFC, KCTD10, PKD2, MYLK, SYNPO2, FXYD1, HHIP, GREM2, MYH11, KLF12, SCN9A, ELN, HIPK2, PALM2AKAP2, ADGRG6, GOLIM4, PAMR1, BNC2, PARD3, LNPEP, MT-ND2, IGF1R, ERRFI1, CRIP2, COL5A2, ABI2, PDZRN3, MYOF, PLEKHG1, SVIL, WWTR1, PPP1R9A, FAM78B, SCMH1, TRPM7, MICAL3, MCU, CD109, PYGB, WFDC1, MYO18B, MAP1B, BCL2, MRGPRF, PTBP2, HPSE2, PNISR, ITIH5, PLXDC2, TPM2, THRB, NFIX, ARHGAP10, PPP2R3A, ATL2, FLNA, SMOC2, PCSK5, DSTN, DDAH2, MPDZ, CACNA2D1, CDC42BPA, RAB23, COL4A2, LGALS1, CSRP1, ABLIM1, MTA1, ROCK1, SPATA6, AOPEP, TANC2, ANOS1, NTRK3, BOC, RNASEH2C, CCDC91, TBX2, SOSTDC1, KCNMA1, CPQ, DGUOK, DTWD1, ASPN, AIG1, MTFMT, NIBAN1, VDAC3, NEO1, SULF1, SOCS2, ZBTB16, LRCH1, ROR2, EFR3A, ADAMTS6, ZFPM2, TLN1, COL16A1, ECM2, KANSL1L, VEGFD, PLS3, ZBTB4, ACTN2, ENOX1, FAM20C, ANKRD44, REM1, FAT1, TEAD1, STAU2, NTAQ1, RARB, KIF13A, DES, PRDM6, NET1, NKD1, VCL, EVL, NUCB2, RRAD, MFAP5, OGN, MT-ATP6, MYO1D, RCAN2, CREB5, LOXL1, CBR3, SCD5, PDE5A, RPS6KA3, ZBTB20, PDZRN4, THBS3, ID4, LMCD1, NEXN, DDR2, CCDC80, CCDC102B, KCTD12

Column: Table10.xlsx-Plasma_cells-gene
Genes (210): ANKRD28, SRPRA, METTL27, FKBP2, MT-ND4, RPN1, SSR4, RRBP1, DERL1, ATOSA, RPN2, LMAN2, SPATS2, PRELID2, RPS23, TNFRSF6B, RPL22L1, XBP1, SRP54, RASGRP3, RALGPS2, TNFRSF13C, SSR3, WWOX, OSBPL10, MEF2C, CRACDL, MED12L, OSTC, ZBTB38, MAN1A2, WDR27, KLF12, APRT, EDEM3, HOPX, PDCD4, FHIT, REEP6, SPATS2L, USP21, DNAJC3, H2AZ2, UBXN4, RPS15A, CYBA, LDHB, ERN1, TMED3, GALNT2, GOLM1, UQCC5, RBM47, ASCC3, HDLBP, SPCS2, RAP2C, IGF1, BTG2, MT-CO2, DDRGK1, CSNK1G1, IRAG2, CALM3, ERGIC3, IMP4, ADA2, GOLGB1, POU2AF1, RARRES2, MPZL1, MTDH, UST, SELENOM, SEC61G, MANEA, MT-CO1, JCHAIN, CKAP4, CNPY3, HSP90B1, SEC61B, SEC24A, CLEC2D, MYDGF, SUB1, RPL7A, RPL8, PAG1, PRDM1, SLC41A2, DENND5B, NEK9, HERPUD1, SPINK2, TNFRSF17, IRF2, IRF4, SLC5A6, DAPP1, TNFRSF13B, STMN1, FKBP11, RABAC1, HYOU1, FUT8, SRM, KCNQ5, MT-ND1, MANF, DERL3, EDEM1, TPD52, PDIA4, PUS1, DOCK3, PLCG2, DGKI, MLEC, MZB1, RPL36AL, SDF2L1, EMC3, GLCCI1, TXNDC11, RPS8, SPCS1, SESN1, ATP5MC1, RPS12, NBEA, RRAS2, MT-ATP6, DNAJB9, RPS25, SELL, MT-ND3, PRDX4, ATF4, ARFGAP3, TRAM1, WIPI1, NIBAN1, ERLEC1, NDUFB2, CRELD2, SELENOT, LY9, CRIP1, MRPS34, CAMK1D, SPCS3, DDOST, SRP14, TTC28, RPLP0, EML5, SSR1, SEC61A1, ELL2, EIF2AK3, SEL1L, DNAJB11, SEC11C, MT-ND5, PIK3CG, KRTCAP2, TPT1, PDE4B, FNDC3A, TXNDC5, BLNK, TBC1D8, MDM2, TMEM108, ZNF706, NME1, LMAN1, SERPINB1, CALR, HM13, PLEKHA8, MAN2A1, DSE, STT3A, TMEM208, SRP19, TXNDC16, AK1, RPS24, DYNC1I1, MAP3K1, SND1, PDIA6, TPST2, CD164, MT-CYB, CD79A, TNS3, TXNDC17, UTP3, SSR2, MT-ND2, NUCB2, RRAD, MT-CO3, GAS7, TSTD1, CTNNA3, CHCHD10

Column: Table10.xlsx-Pulmonary_pericytes-gene
Genes (483): CASK, VCL, RASL11A, LCA5, INPP4B, TACC1, MGST3, ALKBH3, SPATS2L, ETNK1, CCN1, EBF1, ANKRD44, KIDINS220, ISG15, DYNLRB1, PTEN, ARHGEF7, GALNT18, UBA2, SLC4A4, FOXP1, CRIM1, ANGPT1, FBLN1, PALLD, SEPTIN11, ACTA2, PPP2R3A, PLD1, HSPH1, RHOJ, TAOK3, RBBP6, KANSL1, MSANTD3-TMEFF1, FRMD4A, PDS5B, RSU1, PCNX4, LGALS1, MLLT1, RBFOX2, PCDH18, SEPTIN9, ROR1, PRKAR2B, RFTN1, NME2, RHOB, DES, SIN3A, PIP4K2A, PCM1, CC2D2A, SLC25A13, CLIC4, TWSG1, TBX3, RPS6KA2, UBB, DOCK7, GDA, COLEC12, NR3C1, YAP1, PRKCA, REM1, TLN1, RNF145, SGIP1, DPYSL2, HGF, ATOSA, ABCC9, LPP, CDC42BPA, IFRD1, MYL9, ARHGEF17, VCF1, NFIA, MAP4K5, CNOT2, PRKD1, DLC1, CACNB2, GUCY1A1, ZNF516, PDE3A, RERG, BACH2, ENPP2, FARP1, ZRANB1, PPP6R2, EMP3, ITGA1, NCK2, RNLS, COL23A1, STK3, TOP1, CDKAL1, ANGPT2, AMOTL1, ZEB2, EFR3A, APOE, MAP3K20, MLLT3, GRK3, CDK14, BTBD9, EMP1, SRSF7, COLEC11, STAT4, CACNA1D, CACHD1, RRAD, REV3L, SUPT3H, TMX3, LRP6, MAP4K3, ARHGAP10, FAT1, HSPA4, NF1, HECTD2, HDAC9, FAM13A, RASAL2, EXOC6B, CCDC102B, ZBTB20, POU2F1, PCDH17, COX4I2, GNG12, RBPMS, CARMIL1, ITGA6, LAMC3, UNC5C, AJUBA, ATXN7L1, CAMKMT, GRM7, PHLDB1, LRCH1, PLEKHA2, LPL, TEAD1, AOPEP, MAP4, VASP, MRPS6, ADGRL3, ABI2, EXT1, DCBLD1, TBX2, SPARC, VPS13B, ZNF609, STIP1, CADM1, BLTP1, FBXL17, ADAMTSL3, ZFHX3, MPDZ, VSTM4, NRXN3, PDGFRB, DLG1, MT-CO3, EPB41L2, WFDC1, ELL, PDZD2, DENND5B, RCSD1, CRYAB, LMO7, ARB2A, PLCL1, MCAM, PARD3, GTF2I, JAZF1, DDX3X, GHR, RPGR, ARF4, WLS, BCAS3, SAMD4A, PTPRK, LMCD1, HSPB2, UBE2E2, FERMT2, TUSC3, RBMS3, HSP90AA1, MAOA, MYO6, ENOX1, SELENOM, GNS, P4HA1, CHN1, AUH, MTUS1, MYO10, MUL1, DOCK10, NPEPPS, GRAMD2B, PEAR1, MBOAT2, CACNA2D1, PLEKHA5, MED12L, GUCY1A2, PLAAT3, SPPL3, LURAP1L, CRY2, STARD13, SLC8A1, SH3KBP1, DNAJB6, MND1, MYH9, PTPN4, ETV6, GUCY1B1, MT-ATP6, DENND1A, SOX5, HIP1, MTFMT, BBX, ZBTB38, EPHX1, CA2, CPED1, EXOC2, MYRFL, CHD9, TRA2B, ZBTB16, MEF2C, DENND2A, UBE2E3, NR2F1, ROBO1, NCOA1, HERC1, QTMAN, WDR62, PPP1R12B, ITPR1, COL4A1, SYN3, GJC1, TCF12, NR2F2, ENTREP2, JUND, ADAM9, TUBA1B, SHROOM2, PTP4A3, MT-ND1, COXFA4L2, MYO1B, PTBP2, JMJD6, TNS1, LMO4, FOSB, PPP1R15A, BTG2, MFGE8, PPP1R14A, TRPC3, TPK1, SERINC5, GNA14, DNAJB1, NUCKS1, DACH1, ATRX, PIK3CA, RGS4, FYN, ADGRL2, RBMS1, SEPTIN7, ELL2, WSB1, WDR86, PLEKHH2, SGCZ, USP25, FXYD6, COL6A3, PAG1, BCL2, MEIS2, IGF1R, TPM4, SETBP1, ARHGAP42, FRMD4B, PABPC4, TRPC6, PBX1, IFT43, MYLK, RARB, USP12, PRKG1, PARVA, AFAP1L2, PPFIBP1, ITPR2, LIPG, ARHGAP6, LAMA2, FOS, ECPAS, UBE2H, STRN3, PDE5A, PDE10A, MDFIC, TESC, FAM114A1, ARID1B, NCKAP5, CHD6, CYRIA, PIK3R1, ELAPOR2, RGS6, COL8A1, ITGA4, EPS8, RORA, HIGD1B, PELI2, LEF1, ARHGEF12, ANTXR1, PREX2, ADCY2, SORCS2, ADCY9, AGAP1, DENND2B, MAP2, PRTG, ARHGAP24, TIMP3, CACNA1C, ZFAND3, ADD3, CHRNE, TBPL1, EVA1B, HSPB1, ARHGAP32, MSRB3, ILK, ARHGAP5, ETS1, ST8SIA1, LDLR, CREB5, CALD1, NLGN1, DNAJB4, NBEAL1, MEGF6, EPHA2, PRDX1, TUT7, RAPGEF5, EIF2B3, KLF6, CAMSAP2, R3HDM1, SERPINH1, SMC6, ITGB1, MOB3B, ANK2, F2R, TBX5, SGO1, C1QTNF7, SLC10A4, FILIP1L, SNX18, CYTH3, NDNF, HELB, PLCB1, SBF2, TANC1, PBX3, JAK1, SOX6, GAB2, SCARA3, AUTS2, ABHD17B, RAD51B, MAPRE2, DNAJA1, GCNT2, TGFB2, LAMB1, FBXO30, PTPN13, CTDSPL, HNRNPA2B1, CNN3, PARD3B, COBLL1, FOXF2, SMTN, APP, EPSTI1, CALCOCO2, SLC25A4, SERINC3, PGM5, NUFIP2, SH3RF1, FAM162B, RFX6, FGL1, RAPGEF2, DDR2, THRB, RNF144A, DGKH, BCAR3, TPPP3, CAVIN4, AKAP7, DOCK1, COL4A2, MPRIP, GOLPH3, HSD11B1, GPHN, F3, LHFPL6, NCALD, POSTN, TNFSF15, PNISR, PPP1R12A, MRTFA, LARGE1, TCF4, ATRNL1, DDX5, DEK, ADK, SDC2, RAB3IL1, KLF12, GRK5, SNX29

Column: Table10.xlsx-Schwann_cells-gene
Genes (231): CRYAB, CNN3, ATP6V1C2, EGFLAM, SOX6, NTNG1, GPM6B, CREB5, DISC1, SPTBN1, LATS1, MAP4K3, SNTB1, LMO4, TMEM163, RANGAP1, GAS2L3, MARCHF3, PRKCA, EGFL8, KHDRBS3, SNCA, MAP2, ASPH, ANKH, PKIA, ZMAT1, VCL, PCSK1N, KCTD9, MDGA2, AUTS2, CDK14, IQGAP2, FRMD6, CADM2, DNAJA4, DMD, PLCB4, MIB2, UCHL1, KCNQ5, P3H2, LGI1, ITGA1, NDRG2, RPS6KA5, FXYD1, LPAR1, TFDP2, GBE1, MT3, ANTXR2, STOX2, DOCK7, KCTD12, UACA, SERPINE2, RALGPS2, TPST1, GRIK2, ASAP2, STARD9, PLEKHA5, PDLIM4, MATN2, CCN1, CDH13, MAP1A, CPNE4, NCAM1, PTBP2, BTBD8, ITIH5, SHC4, MAOB, IL34, AFG2A, XKR4, MAL, DLC1, FRMD4A, NRIP1, TNRC6B, COL3A1, PRNP, KCNMA1, DYNC1I1, PAPPA, GULP1, TMTC2, TSC22D4, MT2A, FRAS1, IGFBP7, SLC22A3, ADGRL3, SORBS1, RNASE4, RASGEF1B, NLGN1, ADAMTS20, PLPP1, SULF1, NFATC2, LGI4, S100A1, ECI1, GPC1, TMEM132B, DTNA, VIM, MPZ, RXRG, GAS7, ANK3, MYOC, SORCS1, IL1RAPL1, ST8SIA1, MT1E, MBOAT2, ADGRB3, CLDN1, CADM1, EPHB6, OGFRL1, RASA3, NIBAN1, SELENOM, APOD, SORBS2, PPP2R2B, CDH2, PTPN13, DOCK5, NTN4, PPP1R9A, SLC20A2, STARD13, PLCE1, ARHGAP42, COL9A2, PCDH9, PMP22, MACROD2, ST6GALNAC5, KLHL29, BCL2, SLITRK6, ITPRID2, ALCAM, ADD3, HFE, HSPA4L, SEMA3C, DOCK3, SNTA1, NRXN1, ANK2, TMOD2, ISG15, SGIP1, RELN, AQP4, FEZ1, CDC42BPB, TP53BP1, SVIP, LUZP2, ADAM10, NCAM2, ITCH, PTN, LGALS1, RARRES2, FRMD5, GFRA2, PLEKHG1, GRID2, PPFIBP2, TENM3, DNM3, NEO1, ZNF622, HSPB2, SCG3, SLC35F1, CEP97, ZEB2, GAB1, DGKI, CALD1, ADIRF, COL5A3, RAPGEF2, SCN7A, CDK19, COBL, FST, DST, GLG1, EPB41L3, IL1RAPL2, LARGE1, AKAP6, CNTN1, RGS16, CNP, LEF1, CHL1, CD59, KIAA1217, CDH19, PPP2R3A, IL33, KIAA0825, BACH2, NRN1, ARHGEF26, SHROOM4, RYR2, EPB41L2, LRRC24, SLC25A36, SYNM, AFAP1L2, TTYH1, PDGFA, PDLIM3, IBTK

Column: Table10.xlsx-Secretory_cells-gene
Genes (234): SFTA2, OXR1, RPS7, NUPR1, MAGI1, PDIA2, MYO5B, FARP1, ERRFI1, RPS12, RBM47, CLIC3, FXYD3, NOL10, CXADR, RPLP0, S100P, GMDS, SCG5, PTPRK, ANK3, LMO7, TNFRSF19, RPS17, CACHD1, ELOVL5, TSTD1, RPS6, PCDH7, SPINT2, RPS28, S100A14, RPL28, PLCB4, PTPN13, RPL11, HSD17B2, SORBS2, FBXO34, ST3GAL6, METTL27, RPL32, AGAP1, NPC2, NEBL, GPX2, SCNN1A, FER1L6, RPL14, SHANK2, NAPEPLD, RPL13, CAMK2D, PLS1, ALDH1A1, PPP1R14C, EZR, SFTPB, NAALADL2, SLC22A23, PDGFC, TSC22D1, TMT1A, RPS11, MCU, RPL12, RPS21, SCGB1A1, ACSL3, ATP8B1, SEC14L4, RACK1, NR3C2, SLC16A11, CROT, RPS5, RUNX1, EHF, TPT1, ELF3, SLCO3A1, KRT18, KIAA1217, PERP, RPS4X, SLC12A2, LRIG1, RAMP1, AGR2, CDH1, CCSER1, ARHGAP44, PTPRF, NEK10, SSR4, ELAPOR1, SLC11A2, FAM3D, ARG2, ACOXL, SHROOM3, RPS14, MARCHF3, BAIAP2L1, FMN1, CHL1, DSP, EFNA5, PDE4D, PGRMC1, SFTPD, ARHGEF28, HSD17B13, FMO2, FRY, CYBA, GRHL2, TMEM238, POR, RPL24, RPL9, EEF1B2, ARHGEF38, RPL5, CYP2F1, DPYD, INSR, CHP1, MT-ND3, AQP5, RPL18, EEF1D, ARHGAP32, NACA, RPL8, CLDN7, WWC1, CD2AP, MUC20, CES5A, RPS8, RPL15, CFTR, ALCAM, RPS27, RPL13A, RPS26, RPS3, PRDX6, KRT14, FAT1, CLEC10A, NAV3, ITGB6, MICAL2, MYH14, CXCL17, TSPAN8, EPCAM, AP1M2, GCAT, MYO7A, PIGR, SCNN1B, FADS1, CST6, GLIS3, CADPS2, INSIG1, CAB39, RASSF9, KCNIP4, MT-ND5, RPS3A, HPN, RPSA, ARFGEF3, USP54, PATJ, CYP2A13, OCLN, RPS10, RPL7, GPR39, ST3GAL1, STARD10, RALYL, AIG1, RPL7A, RPS15A, FUT8, EEF1A1, PPP1R9A, CA8, RAI14, ZNF804B, RPL10A, MECOM, VAMP5, RPL19, KLF5, MT-ATP6, FGFR2, HSPB8, ITPRID1, RPL3, SULT1A1, PON2, CLDN18, RPS18, RAB11FIP1, CD79A, GPD1L, KRT3, SOX5, EIF4B, IQGAP2, PPP1R12B, ZDHHC14, PON3, MAL, FHIT, SUSD2, GOLM1, P3H2, DCXR, OCIAD2, WFDC2, ERBB4, DEPTOR, MT-CO3, LRBA, LPCAT2, DSC1
